Gene lists read by software from the paper's tables and supplementary files (Rummagene). Names were converted to human gene symbols, whatever the organism studied; row order is not kept.

Genes (6): CCR7, CD44, CXCR3, SELE, SELL, SELP
Column: jitc-2022-006401.nxml--Receptor_on_T_cell
Caption: described in detail by Ley et al, and is summarized in figure 1 and **table 1**  Homing receptors and ligands on vasculatureCD62LCCR7LFA1P-selectinE-selectinCD44CXCR3α4β1α4β7

Paper: PMC10124321
